Paper: PMC7471504
Gene lists read by software from the paper's tables and supplementary files (Rummagene). Names were converted to human gene symbols, whatever the organism studied; row order is not kept.

Column: supplemental_tables_ddaa150.xlsx-Table_S2-Gene-Primer
Caption: Click here for additional data file
Genes (6): SLC6A1 B3GAT2 NEUROD1 ACTB CHL1 DLX3

Column: supplemental_tables_ddaa150.xlsx-Table_S5-TF_Motif
Caption: Click here for additional data file
Genes (40): NEUROD2 SP4 NEUROG2 KLF4 RFX2 ATOH1 ZNF281 IRF3 KLF5 NKX6-2 EMX1 FLI1 VSX1 HOXD3 LEF1 LHX2 PRRX2 POU6F2 SOX2 ZBTB17 ZNF263 KLF15 ZBTB49 SP1 EGR1 ETS2 NOTO KLF6 KLF1 LHX4 EGR2 NEUROD1 SP2 BCL11A MAZ E2F4 OLIG2 EMX2 HOXA2 TAF1

Column: supplemental_tables_ddaa150.xlsx-Table_S6-Unnamed_12
Caption: Click here for additional data file
Genes (51): SRR SUGP1 AS3MT KMT2E VRK2 PRR12 ATXN7 CDK2AP1 SLC4A10 SATB2 COA8 DPP4 KCNB1 FTCDNL1 IGSF9B CA8 BCL11B LRRN3 SRPK2 TBC1D5 MEF2C ZFYVE21 TCF20 MSL2 COXFA4L2 STAG1 C11orf87 SLC35G2 TCF4 AMBRA1 SMIM45 KDM3B NMUR2 TYW5 GRIN2A ZSWIM6 DUS2 PLCH2 IMMP2L ARL6IP4 TRMT61A DDX28 PTN SREBF1 PITPNM2 ETF1 CNTN4 RERE PTPRF KCTD13 STAC3
